Gene lists read by software from the paper's tables and supplementary files (Rummagene). Names were converted to human gene symbols, whatever the organism studied; row order is not kept.

Genes (190): ACTR2, ACVR1, ACVR1B, ACVR1C, AKT1, AKT2, AKT3, AMHR2, ATM, AURKB, BMPR1A, BMPR1B, BMPR2, BRSK1, BRSK2, CAMKV, CASK, CDC42BPG, CDK10, CDK11A, CDK12, CDK14, CDK15, CDK16, CDK17, CDK2, CDK20, CDK4, CDK5, CDK6, CDK7, CDK8, CDK9, CDKL1, CDKL2, CDKL3, CDKL4, CHEK1, CILK1, CIT, CLK2, CLK3, CLK4, CSK, CSNK1A1, CSNK1G2, DAPK1, DAPK2, DAPK3, DCLK1, DCLK2, DCLK3, DYRK1A, DYRK1B, DYRK4, EIF2AK1, EIF2AK2, EIF2AK3, FER, FYN, GCK, GRK2, GRK3, GRK4, GRK6, GSK3A, GSK3B, HIPK1, HIPK2, HIPK3, HIPK4, HUNK, ILK, LATS1, LATS2, MAK, MAP3K10, MAP3K11, MAP3K13, MAP3K20, MAP3K21, MAP4K1, MAP4K4, MAP4K5, MAPK1, MAPK10, MAPK15, MAPK3, MAPK7, MAPK8, MAPK9, MAPKAPK2, MAPKAPK3, MAPKAPK5, MARK1, MARK2, MARK3, MARK4, MAST1, MAST2, MAST3, MAST4, MASTL, MATK, MELK, MINK1, MKNK1, MKNK2, MOK, MST1, MYLK, MYLK2, MYLK3, MYLK4, MYO3A, NIM1K, NLK, NRK, OSR1, PAK1, PAK2, PAK3, PAK4, PAK5, PAK6, PASK, PIM1, PIM2, PIM3, PKD1, PKD2, PKN1, PKN2, PKN3, PLK1, PLK2, PLK3, PLK4, PLK5, PNCK, PRKDC, PRKX, PSKH1, PTK2, ROCK1, ROCK2, RPS6KA1, RPS6KA2, RPS6KA3, RPS6KA4, RPS6KA5, RPS6KB2, RPS6KC1, RPS6KL1, SGK1, SIK2, SIK3, SLK, SNRK, SPEG, SRPK1, SRPK2, SRPK3, STK10, STK17B, STK24, STK25, STK26, STK3, STK32B, STK32C, STK33, STK38L, STK40, TAOK2, TBK1, TGFBR1, TGFBR2, TNIK, TRRAP, TSSK1B, TSSK2, TSSK3, TSSK4, TSSK6, TTBK1, TTBK2, VRK1, VRK2, VRK3
Column: 41556_2023_1163_MOESM3_ESM.xlsx-Supplementary_Table_2-Unnamed_8
Caption: Fasting increases circulating free fatty acids (FFAs), which undergo mitochondrial oxidation to support organismal sustenance**1**  Supplementary Table 1. Phosphoproteomics in the five groups, that is, livers of basal fed; overnight fasted; or fasted overnight and gavaged with corn oil or BODIPY FL C16 or refed a high-fat diet. Supplementary Table 2. Phosphoproteomics identifying phosphoproteins that are coordinately modulated in the five groups, that is, livers of basal fed; overnight fasted; or fasted overnight and gavaged with corn oil or BODIPY FL C16 or refed a high-fat diet. Supplementary Table 3. Lipidomics from fractions in Con or RictorKO livers (mol %). Supplementary Table 4. Phosphoproteomics showing changes in protein phosphorylation in RictorKO livers compared with control livers. Supplementary Table 5. Enrichment map analyses for phosphoproteomics in RictorKO livers compared with control livers. Supplementary Table 6. Phosphoproteomics identifying reduced NDRG1Ser336 phosphorylation in RictorKO MAMs. Supplementary Table 7. Phosphoproteomics identifying reduced NDRG1Ser336 phosphorylation in siRictor cells. Supplementary Table 8. Proteomics identifying binding partners of NDRG1WT that show altered binding to NDRG1Ser336Ala. Supplementary Table 9. Proteomics identifying CDC42 binding partners. Supplementary Table 10. Statistical summary. Supplementary Table 11. Corn oil composition. Supplementary Table 12. siRNAs. Supplementary Table 13. qPCR primers. Supplementary Table 14. Antibodies

Paper: PMC10344787
